Paper: PMC11455852
Gene lists read by software from the paper's tables and supplementary files (Rummagene). Names were converted to human gene symbols, whatever the organism studied; row order is not kept.

Column: 18_2024_5446_MOESM3_ESM.docx-1-Name
Genes (10): BTG4, TLR4, DCAF13, CDK2, PMAIP1, ANXA3, NPPB, FRAS1, MDM2, TNFRSF19
